Paper: PMC6622461
Source: Rummagene, which extracts columns of genes from supplementary tables. Genes are given as human symbols even where the study used another organism, and not in the table's order.

Column: v1.xml-Table_1-Injury_level
Genes (5): C2, C3, C4A, C5, C6
